Paper: PMC3102617
Source: Rummagene, which extracts columns of genes from supplementary tables. Genes are given as human symbols even where the study used another organism, and not in the table's order.

Column: 1297-9716-42-61-S1.XLSX-Sheet1-Additional_file_1_Table_S1_Primer_sequences_amplicon_length_and_annealing_temperature_of_genes_analyzed_using_quantitative_Real_Time_PCR
Caption: verified using an Experion™Automated Electophoresis System (Bio-Rad), and concentrations were determined using a NanoDrop ND-**1**  Additional file 1Table S1. Primer sequences, amplicon length and annealing temperature of genes analyzed using quantitative Real Time PCR  Click here for file
Genes (25): MUC2 MUC20 MUC1 AGR2 FUT1 FUT2 GCNT2 C1GALT1 GCNT3 GCNT4 GAPDH FUT4 GAL3ST1 A4GNT TFF2 PDIA3 B3GNT3 PDIA4 POFUT3 ST3GAL4 TFF3 MUC5B MUC5AC MUC6 TFF1

Column: 1297-9716-42-61.nxml--Gene
Caption: of the mucus layer during an infection with O. ostertagi are shown in Table **3**  Transcription profile of genes during a primary infection with O.ostertagiMucinsMembrane boundMUC1MUC20Secreted gel formingMUC2MUC5ACMUC5BMUC6Trefoil FactorsTFF1TFF2TFF3GlycosyltransferasesCore structureGCNT3GCNT4C1GALT1Backbone and terminalGCNT2A4GNTB3GNT3SulfotransferasesH3ST1H3ST2GAL3ST1SialyltransferasesST3GAL4FucosyltransferasesFUT1FUT2FUT4FUT10Disulphide isomeraseAGR2PDIA3PDIA4
Genes (24): PDIA3 MUC5B FUT2 POFUT3 AGR2 GCNT3 MUC6 PDIA4 MUC1 MUC20 GCNT2 TFF2 C1GALT1 ST3GAL4 FUT1 GAL3ST1 FUT4 MUC2 GCNT4 TFF3 B3GNT3 A4GNT MUC5AC TFF1
